Paper: PMC10618119
Source: Rummagene, which extracts columns of genes from supplementary tables. Genes are given as human symbols even where the study used another organism, and not in the table's order.

Column: mmc2.xlsx-Table_S3-Table_S3_The_stemness_gene_set_used_to_ssGSEA_algorithm_to_calculate_ssGSEA-based_stemness_index
Caption: Supplementary material
Genes (177): CCR1, KIF23, CENPE, KIF7, OSTC, TEX10, RIOK2, TM2D2, ABCG1, SLC25A3, MCM10, RARS2, RGCC, HAUS1, PLRG1, KIF11, DTD1, RAB3B, SPDL1, JUNB, CHEK2, KIF20A, HDAC2, SMARCC2, PUM3, MCM4, PILRB, FZD2, DDX1, HAS2, PDHB, NMNAT2, MSH2, CTSH, CDC123, MCM6, CMBL, SMIM20, TNFSF10, ORC1, SOHLH2, DLGAP5, APLP1, HDX, BCKDHB, UBE2K, UGGT2, AUNIP, NREP, BUB1B, GIMAP8, DNMT3B, HLA-DPA1, CPSF3, TRIM24, BBS9, HESX1, ARMC9, PFAS, MRPL3, CCNG1, HLA-DQA1, XPOT, POGLUT2, EIF2AK4, SNRPD3, FYB1, CCDC90B, HAT1, TARDBP, ASCC3, BCAT1, NUSAP1, SLC24A1, RCSD1, ZBTB20, MIS18A, ROR1, FBXO22, ERCC2, CENPI, ZKSCAN7, ARHGDIB, GNL2, PDE4C, GBE1, ACTRT3, CCNB1, CENPH, PECAM1, MTREX, MMADHC, TSHZ2, TET1, DIAPH3, TRPC4, CDH6, XXYLT1, UTP6, CCNA2, CDC25A, ARRB2, FANCB, CTSS, MTHFD2, RTRAF, SAT1, MED20, MXI1, IL10RA, TBCE, GIMAP5, GPX8, CD53, IGF2BP1, GDF3, FGF2, HLA-DMB, NPR3, SIRAL1, PTPRC, AFTPH, EIF2B3, ICMT, BOD1, UBXN2A, RARS1, GIMAP1, DIMT1, MYCN, HTR7, GPR176, MSH6, KMT2C, RRAS2, TRNT1, DHX15, GIMAP6, PRIM1, H4C3, DACT1, ATP11C, PAICS, LIN28B, HAUS6, BMPR1A, SKP2, XRCC5, IARS1, SAMM50, TMEM273, MS4A7, TBC1D16, INHBE, POLE2, MLLT6, RAD1, RPF2, ARMCX2, SNX8, RSAD2, ALX1, DPH3, MTHFD1L, CCL26, DCUN1D5, SEC11A, DEPDC1B, HLA-DRB5, NDC80, PLAA, FST, HMGA2, IPO5, C14orf119, ADH5, GIMAP7

Column: mmc2.xlsx-Table_S5-Table_S5_The_list_of_senescence-related_genes
Caption: Supplementary material
Genes (306): BUB1B, ADCY5, IL7R, NGFR, JAK2, TOP2A, PIK3CB, BSCL2, ESR1, AKT1, STUB1, PTEN, PLCG2, HSPD1, FOS, ERCC4, XRCC5, IFNB1, GSK3A, EMD, STAT5A, PTK2B, C1QA, EFEMP1, GH1, MAPT, IGF1R, GDF11, NRG1, RAD51, PIN1, DGAT1, EPOR, FGF21, HDAC2, GSS, EPS8, MLH1, H2AX, TBP, HRAS, PARP1, PTK2, CSNK1E, STAT3, FOXO1, IRS1, AIFM1, TPP2, ERCC6, INSR, TERF1, CDK7, AGPAT2, AGTR1, EGR1, PTGS2, GSR, MAPK8, TRPV1, EGF, UCP1, TP63, HTT, PROP1, TAF1, NGF, PDGFRB, PPARGC1A, GSK3B, S100B, GHRH, PLAU, APEX1, BAK1, FEN1, XRCC6, BLM, CREBBP, SNCG, TNF, IGFBP2, ZMPSTE24, TRAP1, VCP, EGFR, HMGB2, CDKN2B, HOXB7, FOXO3, COQ7, HSPA1B, ABL1, PMCH, MAPK14, YWHAZ, EEF1E1, TXN, SP1, NFKB1, XPA, APP, TERF2, SERPINE1, GCLM, POU1F1, RAE1, IGF1, ELN, CTNNB1, SST, STAT5B, RGN, ATP5PO, POLB, CEBPA, HTRA2, TP53BP1, SIRT3, HMGB1, SIRT1, HSF1, SIRT7, PPARG, EP300, GPX4, IKBKB, RAD52, BAX, CLOCK, HSPA8, GPX1, NFE2L1, CHEK2, SIN3A, CLU, HIC1, UBB, BCL2, AR, POLA1, TFDP1, RELA, PPARA, SOD2, MT1E, TP73, NR3C1, GRN, MT-CO1, TP53, GHR, IL6, MAX, TOP1, FAS, IGFBP3, LRP2, NOG, BMAL1, ERCC8, LMNB1, GCLC, CTF1, APTX, MAPK3, RICTOR, PTPN1, FLT1, ATM, PDGFB, PYCR1, HESX1, CACNA1A, TOP3B, PSEN1, CDC42, GHRHR, PCMT1, IRS2, JUND, GSTP1, MXI1, CISD2, PTPN11, A2M, PON1, ERBB2, IL7, PRKDC, MSRA, ERCC2, INS, UCP3, HSPA9, LEP, CREB1, APOC3, CDKN1A, FOXM1, RPA1, HBP1, PDPK1, CETP, MAP3K5, PRDX1, NCOR2, PIK3CA, E2F1, MXD1, SOCS2, KL, SSTR3, DDIT3, MAPK9, BUB3, GTF2H2, SQSTM1, PEX5, CEBPB, CNR1, ERCC5, BDNF, RB1, HSP90AA1, CAT, JUN, PRKCA, APOE, KCNA3, ATF2, PIK3R1, FGF23, PPP1CA, ATR, WRN, NFKBIA, FGFR1, SHC1, TGFB1, PCK1, EEF1A1, GSTA4, STK11, FOXO4, GRB2, PCNA, CDKN2A, POLD1, TCF3, BMI1, HOXC4, SUN1, PAPPA, IGF2, SLC13A1, POLG, ERCC1, NBN, VEGFA, MDM2, SOD1, HIF1A, MTOR, UCP2, CCNA2, TERT, CCN2, PRKCD, LEPR, EIF5A2, MED1, UBE2I, PPM1D, CDK1, IL2RG, UCHL1, RET, TOP2B, LMNA, BRCA1, SIRT6, SUMO1, EEF2, PML, MIF, ARHGAP1, NUDT1, HDAC1, SDHC, RECQL4, NFKB2, MYC, HDAC3, HSPA1A, SPRTN, BRCA2, NFE2L2, HELLS, NCOR1, PDGFRA, DBN1, IL2, DLL3, TFAP2A, ERCC3

Column: mmc2.xlsx-Table_S6-Table_S6_The_sequences_of_qRT-PCR_primers
Caption: Supplementary material
Genes (5): EPOR, HMGB2, CHEK2, HELLS, TOP2A

Column: mmc2.xlsx-Table_S7-Table_S7_The_source_of_antibodies
Caption: Supplementary material
Genes (8): ICAM1, MMP1, AREG, MMP10, GAPDH, MMP3, CCN2, HELLS

Column: mmc2.xlsx-Table_S8-Table_S8_Pearson_analysis_between_senescence-related_genes_and_mRNAsi_stemness_index_or_ssGSEA_stemness_index
Caption: Supplementary material
Genes (261): TFAP2A, UCHL1, HSF1, MAPK9, PTPN1, CEBPA, SIRT3, ZMPSTE24, JUN, FOXO4, PRKCA, GPX1, COQ7, TP53BP1, TOP2B, GCLC, PML, H2AX, ESR1, IRS2, STAT5A, TAF1, CEBPB, PARP1, DGAT1, EEF1A1, APOE, JAK2, SOD2, SDHC, A2M, PIN1, ERCC6, HTRA2, TBP, PCMT1, ATF2, MED1, TXN, PDGFRA, GCLM, TOP2A, GSR, PLCG2, CSNK1E, RET, GHR, RICTOR, PPP1CA, POLG, PPARG, GRB2, IL2RG, EIF5A2, APOC3, ARHGAP1, IGF1R, CDKN2B, AKT1, HELLS, HMGB1, ERCC3, CDKN2A, ATM, APEX1, PDPK1, HRAS, EFEMP1, HDAC2, FOXO3, EGFR, ADCY5, BUB3, NCOR2, PTK2, NFKB2, HBP1, PTK2B, CISD2, RAE1, RAD52, CCNA2, PDGFB, PRDX1, E2F1, GSK3A, CDKN1A, BRCA1, MAPK8, PRKDC, XRCC5, SP1, STAT3, MIF, TCF3, CREBBP, DDIT3, TOP1, ERBB2, NFKBIA, GSTP1, IKBKB, MT1E, XRCC6, INSR, NCOR1, DBN1, SIRT1, ATP5PO, EGR1, EMD, PPM1D, SHC1, ERCC5, TGFB1, CCN2, BCL2, BMAL1, RAD51, PON1, NRG1, IGF1, KCNA3, NFE2L1, PIK3R1, STAT5B, AGTR1, RELA, TRPV1, NBN, BAK1, SERPINE1, RGN, AR, LEPR, HSP90AA1, GRN, HSPD1, YWHAZ, TP53, PCNA, MSRA, AIFM1, GHRHR, GPX4, BAX, NR3C1, FGF21, PEX5, CTF1, ERCC2, NGF, HOXB7, STK11, HIC1, EPS8, BSCL2, SQSTM1, SOD1, HSPA9, FEN1, IRS1, PIK3CA, HDAC3, HTT, CDC42, AGPAT2, ERCC1, PPARGC1A, FOXO1, MAPK3, FAS, VEGFA, HSPA1B, MXI1, C1QA, SIN3A, MAPK14, IL7, PIK3CB, TERF2, RPA1, ERCC4, XPA, PLAU, PTGS2, STUB1, LMNB1, UCP3, HMGB2, WRN, CHEK2, LEP, ERCC8, PDGFRB, JUND, UBB, NGFR, PROP1, SIRT6, TRAP1, ELN, GSK3B, PSEN1, IGFBP2, MYC, BRCA2, HIF1A, HSPA1A, NOG, MAX, GSTA4, ABL1, APTX, HSPA8, EEF1E1, CLU, TPP2, HDAC1, APP, FOS, MXD1, PAPPA, RECQL4, GSS, INS, FOXM1, GDF11, CTNNB1, MAP3K5, CDK7, MLH1, NFKB1, CAT, UBE2I, EPOR, ATR, NFE2L2, MAPT, MDM2, FGFR1, PPARA, TERF1, TFDP1, LMNA, POLB, PTEN, UCP2, SUMO1, NUDT1, EEF2, POLA1, CETP, SOCS2, PCK1, TOP3B, IGFBP3, IL7R, PRKCD, RB1, CREB1

Column: mmc2.xlsx-Table_S11-Table_S11_The_pearson_correlation_between_senescence_score_and_senescence-related_stemness_genes
Caption: Supplementary material
Genes (14): EPOR, HSPD1, LMNB1, CHEK2, FOXM1, BRCA1, PCNA, CCNA2, TOP2A, HMGB2, HELLS, FEN1, PARP1, TXN
